Paper: PMC4625388
Gene lists read by software from the paper's tables and supplementary files (Rummagene). Names were converted to human gene symbols, whatever the organism studied; row order is not kept.

Column: v1.xml-Table_1-Name
Genes (13): FKBP4, NASP, RPAP3, SGTA, STUB1, AIPL1, DNAJC7, FKBP8, TOMM70, FKBP6, DNAAF4, PPID, TTC1
